Paper: PMC12297505
Source: Rummagene, which extracts columns of genes from supplementary tables. Genes are given as human symbols even where the study used another organism, and not in the table's order.

Column: 41598_2025_11704_MOESM4_ESM.xlsx-Table_s1-Multivariate_Cox_analysis
Genes (15): ACVR1C, AK5, CAMKK2, CAMKV, CDK4, DLG2, PAK1, PAK3, PBK, PI4KA, PLK2, PRKCB, PRKCZ, RAPGEF4, WEE1

Column: 41598_2025_11704_MOESM4_ESM.xlsx-Table_s1-Variance_inflation_factor_VIF
Genes (5): AK5, CAMKK2, CDK4, PAK1, WEE1

Column: 41598_2025_11704_MOESM4_ESM.xlsx-Table_s2_human_kinases-Gene_Name
Genes (719): AAK1, ABCC1, ABL1, ABL2, ABR, ACTR2, ACVR1, ACVR1B, ACVR1C, ACVR2A, ACVR2B, ACVRL1, ADCK1, ADCK2, ADCK5, ADGRA3, ADK, AGER, AK1, AK2, AK3, AK4, AK5, AK6, AK7, AK9, AKAP13, AKT1, AKT2, AKT3, ALDH18A1, ALK, ALPK1, ALPK2, ALPK3, AMHR2, ANKK1, ARAF, ATM, ATR, AURKA, AURKB, AURKC, AXL, BAIAP2, BAZ1A, BAZ1B, BCKDK, BCR, BLK, BMP2K, BMPR1A, BMPR1B, BMPR2, BMX, BRAF, BRD2, BRD3, BRD4, BRDT, BRSK1, BRSK2, BTK, BUB1, BUB1B, CAMK1, CAMK1D, CAMK1G, CAMK2A, CAMK2B, CAMK2D, CAMK2G, CAMK4, CAMKK1, CAMKK2, CAMKV, CARD14, CASK, CCT2, CDC14B, CDC42BPA, CDC42BPB, CDC42BPG, CDC7, CDK1, CDK10, CDK11A, CDK11B, CDK12, CDK13, CDK14, CDK15, CDK16, CDK17, CDK18, CDK19, CDK2, CDK20, CDK3, CDK4, CDK5, CDK7, CDK8, CDK9, CDKL1, CDKL2, CDKL3, CDKL4, CDKL5, CERK, CERKL, CERT1, CHEK1, CHEK2, CHKA, CHKB, CHUK, CILK1, CIT, CKB, CKM, CKMT1B, CKMT2, CLK1, CLK2, CLK3, CLK4, CMPK1, COASY, COQ8A, COQ8B, CRKL, CSF1R, CSK, CSN3, CSNK1A1, CSNK1A1L, CSNK1D, CSNK1E, CSNK1G1, CSNK1G2, CSNK1G3, CSNK2A1, CSNK2A2, DAPK1, DAPK2, DAPK3, DCK, DCLK1, DCLK2, DCLK3, DDR1, DDR2, DGKA, DGKB, DGKD, DGKE, DGKG, DGKH, DGKI, DGKQ, DGKZ, DGUOK, DLG1, DLG2, DLG3, DLG4, DLG5, DLK1, DMPK, DSTYK, DTYMK, DYRK1A, DYRK1B, DYRK2, DYRK3, DYRK4, EEF2K, EGFR, EIF2AK1, EIF2AK2, EIF2AK3, EIF2AK4, EPHA1, EPHA10, EPHA2, EPHA3, EPHA4, EPHA5, EPHA6, EPHA7, EPHA8, EPHB1, EPHB2, EPHB3, EPHB4, EPHB6, ERBB2, ERBB3, ERBB4, ERN1, ERN2, ETNK1, ETNK2, EVI5L, FAM20A, FAM20B, FAM20C, FASTK, FCSK, FER, FES, FGFR1, FGFR2, FGFR3, FGFR4, FGGY, FGR, FLG, FLT1, FLT3, FLT4, FN3K, FRK, FYN, GAK, GALK1, GALK2, GASK1A, GASK1B, GK, GK2, GNE, GRK1, GRK2, GRK3, GRK4, GRK5, GRK6, GRK7, GSK3A, GSK3B, GUCY2C, GUCY2D, GUCY2F, GUK1, HASPIN, HCK, HERC2, HIPK1, HIPK2, HIPK3, HIPK4, HK1, HK2, HK3, HKDC1, HSPB8, HUNK, IGF1R, IGF2R, IKBKB, IKBKE, ILK, INSR, INSRR, IP6K1, IP6K2, IP6K3, IPMK, IRAK1, IRAK2, IRAK3, IRAK4, ITK, ITPK1, ITPKA, ITPKB, ITPKC, JAK1, JAK2, JAK3, KALRN, KDR, KHK, KIT, KSR1, KSR2, LATS1, LATS2, LCK, LIMK1, LIMK2, LMTK1, LMTK2, LMTK3, LRRK1, LRRK2, LTK, LYN, MAG, MAGI2, MAK, MAP2K1, MAP2K2, MAP2K3, MAP2K4, MAP2K5, MAP2K6, MAP2K7, MAP3K1, MAP3K10, MAP3K11, MAP3K12, MAP3K13, MAP3K14, MAP3K15, MAP3K19, MAP3K2, MAP3K21, MAP3K3, MAP3K4, MAP3K5, MAP3K6, MAP3K7, MAP3K8, MAP3K9, MAP4K1, MAP4K2, MAP4K3, MAP4K4, MAP4K5, MAPK1, MAPK10, MAPK11, MAPK12, MAPK13, MAPK14, MAPK15, MAPK3, MAPK4, MAPK6, MAPK7, MAPK8, MAPK9, MAPKAPK2, MAPKAPK3, MAPKAPK5, MARK1, MARK2, MARK3, MARK4, MARVELD3, MAST1, MAST2, MAST3, MAST4, MASTL, MATK, MELK, MERTK, MET, MINK1, MIP, MKNK1, MKNK2, MLKL, MOK, MOS, MPHOSPH6, MPP1, MPP2, MPP3, MPP4, MST1, MST1R, MTOR, MUSK, MVK, MYLK, MYLK2, MYLK3, MYLK4, MYO3A, MYO3B, MYT1, NAALADL1, NADK, NAGK, NDUFA10, NEK1, NEK10, NEK11, NEK2, NEK3, NEK4, NEK5, NEK6, NEK7, NEK8, NEK9, NIM1K, NLK, NME1-NME2, NME3, NME4, NME5, NME6, NME7, NME8, NME9, NPR1, NPR2, NRBP1, NRBP2, NRK, NTPCR, NTRK1, NTRK2, NTRK3, NUAK1, NUAK2, OBSCN, OSR1, OXSM, OXSR1, PAK1, PAK2, PAK3, PAK4, PAK5, PAK6, PALS1, PAN3, PANK1, PANK3, PAPSS1, PAPSS2, PASK, PBK, PCK1, PCK2, PDGFRA, PDGFRB, PDIK1L, PDK1, PDK2, PDK3, PDK4, PDPK1, PDXK, PDZD2, PEAK1, PFKFB1, PFKFB2, PFKFB3, PFKFB4, PFKL, PFKM, PFKP, PGK1, PGK2, PHKA1, PHKA2, PHKB, PHKG1, PHKG2, PI4K2B, PI4KA, PI4KB, PIK3C2A, PIK3C2B, PIK3C2G, PIK3C3, PIK3CA, PIK3CB, PIK3CD, PIK3CG, PIK3R2, PIK3R3, PIK3R4, PIKFYVE, PIM1, PIM2, PIM3, PIN1, PINK1, PIP4K2A, PIP4K2B, PIP4K2C, PIP5K1A, PIP5K1B, PIP5K1C, PKD1, PKD2L1, PKD2L2, PKDCC, PKLR, PKM, PKMYT1, PKN1, PKN2, PKN3, PLK1, PLK2, PLK3, PLK4, PMVK, PNCK, POLK, POLR2K, POLR3K, POMK, PRAG1, PRKAA1, PRKAA2, PRKAB2, PRKACA, PRKACB, PRKACG, PRKAG1, PRKAG2, PRKAG3, PRKAR1A, PRKAR1B, PRKAR2A, PRKAR2B, PRKCA, PRKCB, PRKCD, PRKCE, PRKCG, PRKCH, PRKCI, PRKCQ, PRKCZ, PRKD1, PRKD2, PRKD3, PRKDC, PRKG1, PRKG2, PRKX, PRP4K, PRPS1, PRPS1L1, PRPS2, PSKH1, PSKH2, PTK2, PTK2B, PTK6, PTK7, PXK, RAB32, RAB38, RAD18, RAF1, RALB, RAPGEF3, RAPGEF4, RBKS, RET, RFK, RIOK1, RIOK2, RIOK3, RIPK1, RIPK2, RIPK3, RIPK4, RNASEL, ROCK1, ROCK2, ROR1, ROR2, ROS1, RPS6KA1, RPS6KA2, RPS6KA3, RPS6KA4, RPS6KA5, RPS6KA6, RPS6KB1, RPS6KB2, RPS6KC1, RPS6KL1, RSKR, RYK, SBK1, SBK2, SBK3, SCYL1, SCYL2, SCYL3, SERPINA2, SGK1, SGK2, SGK3, SHPK, SIK1, SIK2, SIK3, SLK, SMG1, SNRK, SPEG, SPHK1, SPHK2, SRC, SRM, SRMS, SRPK1, SRPK2, SRPK3, STC1, STK10, STK11, STK16, STK17A, STK17B, STK24, STK25, STK26, STK3, STK31, STK32A, STK32B, STK32C, STK33, STK35, STK36, STK38, STK38L, STK39, STK4, STK40, STKLD1, STRADA, STRADB, STYK1, SYK, TAF1, TAF1L, TAF9, TANK, TAOK1, TAOK2, TAOK3, TBCK, TBK1, TEC, TEK, TESK1, TESK2, TEX14, TGFBR1, TGFBR2, TIE1, TJP1, TJP2, TJP3, TK1, TK2, TKFC, TLK1, TLK2, TNIK, TNK1, TNK2, TNNI3K, TP53RK, TPK1, TRIB1, TRIB2, TRIB3, TRIM24, TRIM28, TRIM33, TRIM66, TRIO, TRPM6, TRPM7, TRRAP, TSSK1B, TSSK2, TSSK3, TSSK4, TSSK6, TTBK1, TTBK2, TTK, TTN, TWF1, TWF2, TXK, TYK2, TYRO3, UCK1, UCK2, UCKL1, UHMK1, ULK1, ULK2, ULK3, ULK4, VRK1, VRK2, VRK3, WEE1, WEE2, WHR1, WNK1, WNK2, WNK3, WNK4, XYLB, YES1, ZAP70

Column: 41598_2025_11704_MOESM4_ESM.xlsx-Table_s2_human_kinases-Ensembl_ID
Genes (716): AAK1, ABCC1, ABL1, ABL2, ABR, ACTR2, ACVR1, ACVR1B, ACVR1C, ACVR2A, ACVR2B, ACVRL1, ADCK1, ADCK2, ADCK5, ADGRA3, ADK, AGER, AK1, AK2, AK3, AK4, AK5, AK6, AK7, AK9, AKAP13, AKT1, AKT2, AKT3, ALDH18A1, ALK, ALPK1, ALPK2, ALPK3, AMHR2, ANKK1, ARAF, ATM, ATR, AURKA, AURKB, AURKC, AXL, BAIAP2, BAZ1A, BAZ1B, BCKDK, BCR, BLK, BMP2K, BMPR1A, BMPR1B, BMPR2, BMX, BRAF, BRD2, BRD3, BRD4, BRDT, BRSK1, BRSK2, BTK, BUB1, BUB1B, CAMK1, CAMK1D, CAMK1G, CAMK2A, CAMK2B, CAMK2D, CAMK2G, CAMK4, CAMKK1, CAMKK2, CAMKV, CARD14, CCT2, CDC14B, CDC42BPA, CDC42BPB, CDC42BPG, CDC7, CDK1, CDK10, CDK11A, CDK11B, CDK12, CDK13, CDK14, CDK15, CDK16, CDK17, CDK18, CDK19, CDK2, CDK20, CDK3, CDK4, CDK5, CDK7, CDK8, CDK9, CDKL1, CDKL2, CDKL3, CDKL4, CDKL5, CERK, CERKL, CERT1, CHEK1, CHEK2, CHKA, CHKB, CHUK, CILK1, CIT, CKB, CKM, CKMT1B, CKMT2, CLK1, CLK2, CLK3, CLK4, CMPK1, COASY, COPS3, COQ8A, COQ8B, CRKL, CSF1R, CSK, CSN3, CSNK1A1, CSNK1A1L, CSNK1D, CSNK1E, CSNK1G1, CSNK1G2, CSNK1G3, CSNK2A1, CSNK2A2, DAPK1, DAPK2, DAPK3, DCK, DCLK1, DCLK2, DCLK3, DDR1, DDR2, DGKA, DGKB, DGKD, DGKE, DGKG, DGKH, DGKI, DGKQ, DGKZ, DGUOK, DLG1, DLG2, DLG3, DLG4, DLK1, DMPK, DSTYK, DTYMK, DYRK1A, DYRK1B, DYRK2, DYRK3, DYRK4, EEF2K, EGFR, EIF2AK1, EIF2AK2, EIF2AK3, EIF2AK4, EPHA1, EPHA10, EPHA2, EPHA3, EPHA4, EPHA5, EPHA6, EPHA7, EPHA8, EPHB1, EPHB2, EPHB3, EPHB4, EPHB6, ERBB2, ERBB3, ERBB4, ERN1, ERN2, ETNK1, ETNK2, EVI5L, FAM20A, FAM20B, FAM20C, FASTK, FCSK, FER, FES, FGFR1, FGFR2, FGFR3, FGFR4, FGR, FLG, FLT1, FLT3, FLT4, FN3K, FRK, FYN, GAK, GALK1, GALK2, GASK1A, GK, GK2, GNE, GRK1, GRK2, GRK3, GRK4, GRK5, GRK6, GSK3A, GSK3B, GUCY2C, GUCY2D, GUCY2F, GUK1, HASPIN, HCK, HERC2, HIPK1, HIPK2, HIPK3, HIPK4, HK1, HK2, HK3, HKDC1, HSPB8, HUNK, IGF1R, IGF2R, IKBKB, IKBKE, ILK, INSR, INSRR, IP6K1, IP6K2, IP6K3, IPMK, IRAK1, IRAK2, IRAK3, IRAK4, ITK, ITPK1, ITPKA, ITPKB, ITPKC, JAK1, JAK2, JAK3, KALRN, KDR, KHK, KIT, KSR1, KSR2, LATS1, LATS2, LCK, LIMK1, LIMK2, LLGL1, LMTK1, LMTK2, LMTK3, LRRK1, LRRK2, LTK, LYN, MAG, MAGI2, MAK, MAP2K1, MAP2K2, MAP2K3, MAP2K4, MAP2K5, MAP2K6, MAP2K7, MAP3K1, MAP3K10, MAP3K11, MAP3K12, MAP3K13, MAP3K14, MAP3K15, MAP3K19, MAP3K2, MAP3K21, MAP3K3, MAP3K4, MAP3K5, MAP3K6, MAP3K7, MAP3K8, MAP3K9, MAP4K1, MAP4K2, MAP4K3, MAP4K4, MAP4K5, MAPK1, MAPK10, MAPK11, MAPK12, MAPK13, MAPK14, MAPK15, MAPK3, MAPK4, MAPK6, MAPK7, MAPK8, MAPK9, MAPKAPK2, MAPKAPK3, MAPKAPK5, MARK1, MARK2, MARK3, MARK4, MARVELD3, MAST1, MAST2, MAST3, MAST4, MASTL, MATK, MELK, MERTK, MET, MINK1, MIP, MKNK1, MKNK2, MLKL, MOK, MOS, MPHOSPH6, MPP1, MPP2, MPP3, MPP4, MST1, MST1R, MTOR, MUSK, MVK, MYLK, MYLK2, MYLK3, MYLK4, MYO3A, MYO3B, MYT1, NAALADL1, NADK, NAGK, NDUFA10, NEK1, NEK10, NEK11, NEK2, NEK3, NEK4, NEK5, NEK6, NEK7, NEK8, NEK9, NIM1K, NLK, NME2, NME3, NME4, NME5, NME6, NME7, NME8, NME9, NPR1, NPR2, NRBP1, NRBP2, NRK, NTPCR, NTRK1, NTRK2, NTRK3, NUAK1, NUAK2, OBSCN, OSR1, OXSM, OXSR1, PAK1, PAK2, PAK3, PAK4, PAK5, PALS1, PALS2, PAN3, PANK1, PANK3, PAPSS1, PAPSS2, PASK, PBK, PCK1, PCK2, PDGFRA, PDGFRB, PDIK1L, PDK1, PDK2, PDK3, PDK4, PDPK1, PDXK, PDZD2, PEAK1, PFKFB1, PFKFB2, PFKFB3, PFKFB4, PFKL, PFKM, PFKP, PGK1, PGK2, PHKA1, PHKA2, PHKB, PHKG1, PHKG2, PI4K2B, PI4KA, PI4KB, PIK3C2A, PIK3C2B, PIK3C2G, PIK3C3, PIK3CA, PIK3CB, PIK3CD, PIK3CG, PIK3R2, PIK3R3, PIK3R4, PIKFYVE, PIM1, PIM2, PIM3, PIN1, PINK1, PIP4K2A, PIP4K2B, PIP4K2C, PIP5K1A, PIP5K1B, PIP5K1C, PKD1, PKD2L1, PKD2L2, PKDCC, PKLR, PKM, PKMYT1, PKN1, PKN2, PKN3, PLK1, PLK2, PLK3, PLK4, PMVK, PNCK, POLK, POLR2K, POLR3K, POMK, PRAG1, PRKAA1, PRKAA2, PRKAB2, PRKACA, PRKACB, PRKACG, PRKAG1, PRKAG2, PRKAG3, PRKAR1A, PRKAR1B, PRKAR2A, PRKAR2B, PRKCA, PRKCB, PRKCD, PRKCE, PRKCG, PRKCH, PRKCI, PRKCQ, PRKCZ, PRKD1, PRKD2, PRKD3, PRKDC, PRKG1, PRKG2, PRKX, PRP4K, PRPS1, PRPS1L1, PRPS2, PSKH1, PSKH2, PTK2, PTK2B, PTK6, PTK7, PXK, RAB32, RAB38, RAD18, RAF1, RALB, RAPGEF3, RAPGEF4, RBKS, RET, RFK, RIOK1, RIOK2, RIOK3, RIPK1, RIPK2, RIPK3, RIPK4, RNASEL, ROCK1, ROCK2, ROR1, ROR2, ROS1, RPS6KA1, RPS6KA2, RPS6KA3, RPS6KA4, RPS6KA5, RPS6KA6, RPS6KB1, RPS6KB2, RPS6KC1, RPS6KL1, RSKR, RYK, SBK1, SBK2, SBK3, SCYL1, SCYL2, SCYL3, SERPINA2, SGK1, SGK2, SGK3, SHPK, SIK1, SIK2, SIK3, SLK, SMG1, SNRK, SPEG, SPHK1, SPHK2, SRC, SRM, SRMS, SRPK1, SRPK2, SRPK3, STC1, STK10, STK11, STK16, STK17A, STK17B, STK24, STK25, STK26, STK3, STK31, STK32A, STK32B, STK32C, STK33, STK35, STK36, STK38, STK38L, STK39, STK4, STK40, STKLD1, STRADA, STRADB, STYK1, SYK, TAF1, TAF1L, TAF9, TANK, TAOK1, TAOK2, TAOK3, TBCK, TBK1, TEC, TEK, TESK1, TESK2, TEX14, TGFBR1, TGFBR2, TIE1, TJP1, TJP2, TJP3, TK1, TK2, TKFC, TLK1, TLK2, TNIK, TNK1, TNK2, TNNI3K, TP53RK, TPK1, TRIB1, TRIB2, TRIB3, TRIM24, TRIM28, TRIM33, TRIM66, TRIO, TRPM6, TRPM7, TRRAP, TSSK1B, TSSK2, TSSK3, TSSK4, TSSK6, TTBK1, TTBK2, TTK, TTN, TWF1, TWF2, TXK, TYK2, TYRO3, UCK1, UCK2, UCKL1, UHMK1, ULK1, ULK2, ULK3, ULK4, VRK1, VRK2, VRK3, WEE1, WEE2, WHR1, WNK1, WNK2, WNK3, WNK4, XYLB, YES1, ZAP70

Column: 41598_2025_11704_MOESM4_ESM.xlsx-table_s4_veen-Only_GSE16011
Genes (325): ACKR3, ACTL6A, ACTL6B, AMN1, ANKRD29, ANLN, ANXA3, ARHGAP18, ARPP21, ART3, ASPHD1, ASPNAT, ATP6V1G2, B3GALT2, BARD1, BASP1, BCAS1, BEND6, BEX2, BRINP1, C1QA, C1QB, C1QC, C1QTNF5, C1R, C1S, CA10, CABP1, CACNB4, CACNG3, CADPS2, CALB1, CAMTA1, CAPN3, CAV1, CBLN2, CBLN4, CBX7, CCL2, CCN2, CD14, CD200, CD58, CD93, CDC42, CDH13, CDH18, CDS1, CEP126, CHGA, CHGB, CHI3L2, CHN2, CHST1, CLCA4, CLDN10, CLIC1, CNDP1, CNNM1, CNP, CNTN3, COL1A1, COL1A2, COL3A1, COL6A3, COX7A1, CPLX2, CPNE4, CSRNP3, CTHRC1, CTSC, CUX2, CYB5R2, DACH2, DBF4, DHCR24, DNAH17, DOK6, DPP10, DRAM1, EFHD1, EGR2, EGR3, ELAVL4, ELOVL4, ELOVL7, EMP1, EMP3, EMX2, ERMN, ETNPPL, FAM111A, FBXL2, FBXO2, FBXO5, FGF13, FGF9, FJX1, FKBP1B, FLNA, FNDC3B, FOLH1, FOS, FSTL5, FXYD1, FXYD7, GABBR2, GABRA1, GABRB1, GABRB3, GABRD, GABRG1, GABRG2, GALNTL5, GIMAP2, GJB6, GLRB, GNAI1, GNAO1, GPR26, GPX7, GREM1, HAPLN4, HHATL, HLA-A, HLA-B, HLA-C, HLA-DMA, HLA-DPA1, HLA-DPB1, HLA-DRA, HLA-DRB1, HLA-F, HLF, HMGCLL1, HMOX1, HSD11B1, HSPB3, IFI16, IFI30, IFI44, INA, JAKMIP3, JPH3, JPH4, KBTBD11, KCNB1, KCNH8, KCNS1, KCNV1, KDELR2, KIF1A, KLHL32, KLK6, LAMC1, LAPTM5, LDB2, LGI1, LHPP, LINGO2, LMO3, LNX1, LOXL1, LPAR1, LRFN5, LUM, LY96, LYPD1, MAN2B1, MAP6D1, MAP7, MATN2, MBP, ME1, MGP, MOBP, MOG, MTURN, MYOF, MYT1L, NALF1, NAP1L3, NBEA, NCALD, NEFH, NEFM, NEUROD6, NIBAN1, NID2, NINJ2, NKAIN2, NMI, NMNAT2, NNAT, NPY, NRSN1, NSG2, NTSR2, OLFML3, OMG, OPALIN, OPN3, OSBPL1A, PABPC1L2B, PAK5, PAQR6, PARP9, PCDH20, PCDH8, PCDHB16, PCP4, PCP4L1, PCSK1, PCSK2, PFN1, PHACTR1, PHACTR3, PLCL1, PLCXD3, PLEKHH1, PLP1, PNKD, PNMA6A, POSTN, PPP1R14A, PPP1R18, PPP1R1B, PRDX4, PRRG1, PSMB9, PTBP1, PTGDS, PTH2R, PTPRD, PTPRT, PTX3, PVALB, QDPR, RASGRF1, RBBP8, RELN, RGS20, RIMS2, RIT2, RNASE6, RNF128, RNF175, ROGDI, RP2, RSPO2, RTN1, RUNDC3A, RUNDC3B, S100A11, SAMSN1, SCN1B, SCN4B, SEPTIN3, SERP2, SERPINA3, SERPINE1, SH3BGRL2, SH3GL2, SHANK2, SHANK3, SHCBP1, SHTN1, SIDT1, SLC2A10, SLC39A12, SLIT2, SLITRK1, SLITRK5, SMC4, SNAI2, SOAT1, SOD2, SORCS1, SPHKAP, SPOCK1, SRRM4, SSX2IP, ST18, STAT4, STEAP2, STMN2, STMN4, SVIP, SVOP, SYT4, TAC1, TBC1D30, TESPA1, TF, TGIF1, TIAM2, TIMP1, TMEFF2, TMEM125, TMEM132D, TMEM144, TMEM151B, TMEM255A, TMEM35A, TPD52L1, TUBB6, UGT8, UNC13C, USP3, VAMP1, VAMP8, VEGFA, VSNL1, WASF1, WIF1, WSCD2, XKR4, XPR1, YBX1, YPEL4, ZMAT4, ZNF217, ZNF385B, ZNF540, ZWINT

Column: 41598_2025_11704_MOESM4_ESM.xlsx-table_s4_veen-Only_Human_kinases
Genes (635): AAK1, ABCC1, ABL1, ABL2, ABR, ACTR2, ACVR1, ACVR1B, ACVR2A, ACVR2B, ACVRL1, ADCK1, ADCK2, ADCK5, ADGRA3, ADK, AGER, AK1, AK2, AK3, AK4, AK6, AK7, AK9, AKAP13, AKT1, AKT2, AKT3, ALDH18A1, ALK, ALPK1, ALPK2, ALPK3, AMHR2, ANKK1, ARAF, ATM, ATR, AURKC, AXL, BAIAP2, BAZ1B, BCKDK, BCR, BLK, BMP2K, BMPR1A, BMPR1B, BMPR2, BMX, BRAF, BRD2, BRD3, BRD4, BRDT, BRSK2, BTK, CAMK1, CAMK2D, CAMK4, CARD14, CASK, CCT2, CDC14B, CDC42BPA, CDC42BPB, CDC42BPG, CDC7, CDK10, CDK11A, CDK11B, CDK12, CDK13, CDK14, CDK15, CDK16, CDK17, CDK18, CDK19, CDK20, CDK3, CDK5, CDK7, CDK8, CDK9, CDKL1, CDKL3, CDKL4, CERK, CERKL, CERT1, CHEK1, CHEK2, CHKA, CHKB, CHUK, CILK1, CIT, CKB, CKM, CKMT2, CLK1, CLK2, CLK3, CLK4, CMPK1, COASY, COQ8A, COQ8B, CRKL, CSF1R, CSK, CSN3, CSNK1A1, CSNK1A1L, CSNK1D, CSNK1E, CSNK1G1, CSNK1G2, CSNK1G3, CSNK2A1, CSNK2A2, DAPK1, DAPK2, DAPK3, DCK, DCLK2, DDR1, DDR2, DGKA, DGKB, DGKD, DGKG, DGKH, DGKI, DGKQ, DGUOK, DLG1, DLG3, DLG5, DLK1, DMPK, DSTYK, DTYMK, DYRK1A, DYRK1B, DYRK2, DYRK3, DYRK4, EEF2K, EIF2AK1, EIF2AK2, EIF2AK3, EIF2AK4, EPHA1, EPHA2, EPHA3, EPHA7, EPHB1, EPHB2, EPHB3, EPHB4, ERBB2, ERBB4, ERN1, ERN2, ETNK1, ETNK2, EVI5L, FAM20A, FAM20B, FAM20C, FASTK, FCSK, FER, FES, FGFR1, FGFR3, FGFR4, FGGY, FGR, FLG, FLT1, FLT3, FLT4, FN3K, FRK, FYN, GAK, GALK1, GALK2, GASK1A, GASK1B, GK, GK2, GNE, GRK1, GRK2, GRK3, GRK4, GRK5, GRK6, GRK7, GSK3A, GSK3B, GUCY2C, GUCY2D, GUCY2F, GUK1, HASPIN, HCK, HERC2, HIPK1, HIPK2, HIPK3, HK1, HK2, HK3, HSPB8, HUNK, IGF1R, IGF2R, IKBKB, IKBKE, ILK, INSR, INSRR, IP6K1, IP6K2, IP6K3, IPMK, IRAK1, IRAK2, IRAK3, IRAK4, ITK, ITPK1, ITPKB, ITPKC, JAK1, JAK2, JAK3, KDR, KHK, KIT, KSR1, KSR2, LATS1, LATS2, LCK, LIMK1, LIMK2, LMTK2, LMTK3, LRRK1, LRRK2, LTK, LYN, MAGI2, MAK, MAP2K1, MAP2K2, MAP2K3, MAP2K4, MAP2K5, MAP2K6, MAP2K7, MAP3K1, MAP3K11, MAP3K12, MAP3K13, MAP3K14, MAP3K15, MAP3K19, MAP3K2, MAP3K21, MAP3K3, MAP3K4, MAP3K5, MAP3K6, MAP3K7, MAP3K8, MAP4K1, MAP4K2, MAP4K3, MAP4K4, MAP4K5, MAPK1, MAPK10, MAPK11, MAPK12, MAPK13, MAPK14, MAPK15, MAPK3, MAPK4, MAPK6, MAPK7, MAPK8, MAPK9, MAPKAPK2, MAPKAPK3, MAPKAPK5, MARK1, MARK2, MARK3, MARK4, MAST1, MAST2, MAST4, MASTL, MERTK, MET, MINK1, MIP, MKNK1, MKNK2, MLKL, MOK, MPHOSPH6, MPP1, MPP2, MPP3, MPP4, MST1, MST1R, MTOR, MUSK, MVK, MYLK, MYLK2, MYLK3, MYLK4, MYO3A, MYO3B, MYT1, NAALADL1, NADK, NAGK, NDUFA10, NEK1, NEK11, NEK2, NEK3, NEK4, NEK5, NEK6, NEK7, NEK8, NEK9, NIM1K, NLK, NME1-NME2, NME3, NME4, NME5, NME6, NME7, NME8, NME9, NPR1, NPR2, NRBP1, NRBP2, NRK, NTPCR, NTRK1, NTRK2, NTRK3, NUAK2, OBSCN, OSR1, OXSM, OXSR1, PAK2, PAK4, PAK5, PALS1, PAN3, PANK1, PANK3, PAPSS1, PAPSS2, PASK, PCK1, PCK2, PDGFRB, PDIK1L, PDK1, PDK2, PDK3, PDK4, PDPK1, PDXK, PDZD2, PEAK1, PFKFB1, PFKFB2, PFKFB3, PFKFB4, PFKL, PFKM, PFKP, PGK1, PGK2, PHKA1, PHKA2, PHKB, PHKG2, PI4K2B, PI4KB, PIK3C2A, PIK3C2B, PIK3C2G, PIK3C3, PIK3CA, PIK3CB, PIK3CD, PIK3CG, PIK3R2, PIK3R3, PIK3R4, PIKFYVE, PIM1, PIM2, PIM3, PIN1, PINK1, PIP4K2A, PIP4K2B, PIP4K2C, PIP5K1A, PIP5K1C, PKD1, PKD2L2, PKDCC, PKM, PKMYT1, PKN1, PKN2, PKN3, PLK3, PLK4, PMVK, POLK, POLR2K, POLR3K, POMK, PRAG1, PRKAA1, PRKAA2, PRKAB2, PRKACA, PRKACB, PRKACG, PRKAG1, PRKAG2, PRKAG3, PRKAR1A, PRKAR2A, PRKCA, PRKCD, PRKCH, PRKCI, PRKCQ, PRKD1, PRKD2, PRKD3, PRKDC, PRKG1, PRKG2, PRP4K, PRPS1, PRPS1L1, PRPS2, PSKH1, PSKH2, PTK2, PTK6, PTK7, RAB32, RAB38, RAD18, RAF1, RALB, RAPGEF3, RBKS, RET, RFK, RIOK1, RIOK2, RIOK3, RIPK1, RIPK2, RIPK3, RIPK4, RNASEL, ROCK1, ROCK2, ROR1, ROR2, ROS1, RPS6KA1, RPS6KA2, RPS6KA3, RPS6KA4, RPS6KA5, RPS6KA6, RPS6KB1, RPS6KB2, RPS6KC1, RPS6KL1, RSKR, RYK, SBK1, SBK2, SBK3, SCYL1, SCYL2, SCYL3, SERPINA2, SGK1, SGK2, SGK3, SHPK, SIK1, SIK2, SIK3, SLK, SMG1, SNRK, SPEG, SPHK1, SPHK2, SRC, SRM, SRMS, SRPK1, SRPK2, SRPK3, STC1, STK10, STK11, STK16, STK24, STK25, STK26, STK3, STK31, STK32B, STK32C, STK35, STK36, STK38, STK38L, STK39, STK4, STK40, STKLD1, STRADA, STRADB, SYK, TAF1, TAF1L, TAF9, TANK, TAOK1, TAOK2, TAOK3, TBCK, TBK1, TEC, TEK, TESK1, TESK2, TEX14, TGFBR1, TGFBR2, TIE1, TJP1, TJP2, TJP3, TK1, TK2, TKFC, TLK1, TLK2, TNIK, TNK1, TNK2, TP53RK, TPK1, TRIB1, TRIB2, TRIB3, TRIM24, TRIM28, TRIM33, TRIM66, TRIO, TRPM7, TRRAP, TSSK1B, TSSK2, TSSK3, TSSK4, TSSK6, TTBK1, TTBK2, TTN, TWF1, TWF2, TXK, TYK2, TYRO3, UCK1, UCK2, UCKL1, UHMK1, ULK1, ULK2, ULK3, ULK4, VRK1, VRK2, VRK3, WEE2, WHR1, WNK1, WNK2, WNK3, WNK4, XYLB, YES1, ZAP70

Column: 41598_2025_11704_MOESM4_ESM.xlsx-table_s4_veen-GSE16011_AND_TCGA-GBMLGG_NOT_Human_kinases
Genes (387): ABCA1, ADAP1, AKAP5, AMPH, ANGPT2, ANK3, ANKRD34A, ANKS1B, ANO3, ANO4, ANXA1, ANXA2, APLP1, APOC1, ARHGAP44, ARHGDIG, ASPA, ATL1, ATP1A3, ATP1B1, ATP2B1, ATP2B2, ATP2B3, ATP8A2, BCHE, BCL11A, BEGAIN, BEST3, BEX5, BMP2, BOK, BSN, BTN3A2, C1QTNF4, CA11, CA12, CACNA2D3, CACNB2, CALCRL, CALY, CAMK2N1, CAP2, CARNS1, CCK, CCKBR, CCNA1, CCNB2, CD163, CD44, CDCA7, CDCA7L, CDH12, CDK5R2, CELF4, CENPF, CENPK, CFI, CHD5, CHN1, CHRM1, CKS2, CLCN4, CMTM3, CNTN2, CNTN4, CNTNAP2, COL4A1, COL4A2, CPLX1, CPNE6, CPNE9, CPVL, CPXM1, CREG2, CRISPLD1, CRYM, CSRP2, CSTA, CXCR4, CYP46A1, CYP4X1, DDN, DIRAS2, DLGAP5, DMTN, DNAJA4, DNAJC6, DNM1, DOC2A, DOCK3, DPYSL3, DTL, DUSP8, DYNC1I1, DYNLT1, ECM2, EEF1A2, EHD3, EIF4EBP1, ELMOD1, ENC1, ENPP2, ENTPD3, EPB41L1, EPB41L3, EPHX4, ERC2, ERICH3, EZH2, F2R, FAIM2, FBXO41, FBXW7, FCGBP, FEZF2, FN1, FOXD1, FRRS1L, FZD7, GABARAPL1, GABRA2, GABRA4, GABRA5, GALNT17, GBP1, GBP2, GBP3, GDA, GFOD1, GLS, GLS2, GLT1D1, GNG3, GOT1, GPR22, GPR37, GPR83, GPRASP1, GPX8, GRIN2A, GRM3, GSTO2, GUCY1B1, HECW1, HENMT1, HPCA, HPCAL4, HPRT1, HS3ST2, HS3ST4, HS6ST3, HSPA12A, HSPA2, HTR2A, ID3, ID4, IGF2BP3, IGFBP2, IGFBP3, IPCEF1, IQGAP2, IRX1, IRX3, ITPR1, JAKMIP1, KCNIP4, KCNJ4, KCNJ6, KCNK1, KCTD16, KIAA0319, KIAA0513, KIF11, KIF15, KIF4A, KLHDC8A, KRT222, LGI3, LIMA1, LPL, LRRC17, LY6H, LYZ, MACROD2, MAGEE1, MAL, MAL2, MAP7D2, MICAL2, MICU3, MMP2, MRAP2, MS4A4A, MS4A6A, MS4A7, MTHFD2, MXRA5, MYC, MYRIP, NAP1L2, NAPB, NAV3, NCAPG, NCDN, NCEH1, NCOA7, NDC80, NECAB1, NEGR1, NELL1, NELL2, NES, NGEF, NIPAL3, NMB, NNMT, NPTX1, NPTXR, NPY1R, NRGN, NRIP3, NRXN3, NSF, NUF2, NUSAP1, NWD2, OGDHL, OLFM1, OLFM3, OPCML, PARM1, PCLAF, PDE1A, PDE2A, PDP1, PDXP, PEG3, PEX5L, PHF24, PHLDA1, PHYHIP, PIMREG, PLEKHA1, PLLP, POPDC3, PPFIA2, PPM1H, PPP1R16B, PPP2R2C, PPP3CB, PRMT8, PROS1, PRR18, PRRT1, PRRT2, PRRX1, PRSS3, PSD3, PSMB8, PTPN5, PTPRR, PTPRZ1, PWWP3B, PYGL, RAB11FIP4, RAB15, RAB40B, RAD51AP1, RALYL, RAP1GAP, RAP1GAP2, RAPGEF5, RASGEF1A, RBFOX1, RBM11, RBM24, RBP4, RCAN2, RGS4, RGS7, RGS7BP, RIMBP2, RIMS1, RIMS3, RRM2, RTN4R, RXFP1, RYR2, S100A10, SCN2A, SCN2B, SCN3B, SEC14L5, SERPINH1, SERPINI1, SERTM1, SGIP1, SH2D5, SH3GL3, SHISAL1, SLC12A5, SLC17A6, SLC17A7, SLC22A15, SLC32A1, SLC35F3, SLC40A1, SLC5A11, SLC60A1, SLC8A2, SLITRK4, SNAP25, SNAP91, SNCA, SNCB, SORBS2, SOSTDC1, SOWAHA, SOX11, SOX4, SPARC, SPOCK3, SRPX, SRPX2, SST, ST6GALNAC5, STON1, STX1A, STXBP1, STXBP5L, STXBP6, SULT4A1, SV2B, SYN1, SYN2, SYNGR3, SYNPR, SYP, SYT1, SYT13, SYTL4, TAFA1, TAFA2, TAGLN3, TBR1, TCF12, TENM2, TENT5A, TGFB1I1, TGFBI, THEMIS, THRB, TIMP4, TMEM100, TMEM130, TMEM45A, TMSB15A, TMT1B, TNC, TOP2A, TP53I3, TPPP, TPRG1L, TPX2, TRHDE, TSPAN6, TSPYL5, TTLL7, TUBA4A, TUBB4A, UBE2C, UBE2QL1, UCHL1, UNC13A, UNC5A, VANGL2, VCAM1, VCAN, VIM, VIP, VSIG4, VSTM2L, XK, ZCCHC12, ZNF300, ZNF365, ZNF536

Column: 41598_2025_11704_MOESM4_ESM.xlsx-table_s4_veen-GSE16011_AND_Human_kinases_NOT_TCGA-GBMLGG
Genes (12): BAZ1A, CAMK1G, CAMK2G, DCLK1, EPHA4, ERBB3, FGFR2, MAG, PRKAR2B, PXK, STK17A, TNNI3K

Column: 41598_2025_11704_MOESM4_ESM.xlsx-table_s4_veen-TCGA-GBMLGG_AND_Human_kinases_NOT_GSE16011
Genes (43): AURKA, AURKB, BRSK1, BUB1, CAMK1D, CAMKK1, CDK2, CDKL2, CDKL5, CKMT1B, DCLK3, DGKE, DLG4, EGFR, EPHA10, EPHA5, EPHA6, EPHA8, HIPK4, HKDC1, LMTK1, MAP3K10, MAP3K9, MARVELD3, MATK, MOS, NEK10, PDGFRA, PHKG1, PKD2L1, PKLR, PLK1, PNCK, PRKAR1B, PRKCE, PRKCG, PRKX, PTK2B, STK17B, STK32A, STK33, STYK1, TRPM6

Column: 41598_2025_11704_MOESM4_ESM.xlsx-table_s4_veen-GSE16011_AND_TCGA_GBMLGG_AND_Human_kinases
Genes (29): ACVR1C, AK5, BUB1B, CAMK2A, CAMK2B, CAMKK2, CAMKV, CDK1, CDK4, DGKZ, DLG2, EPHB6, ITPKA, KALRN, MAST3, MELK, NUAK1, PAK1, PAK3, PAK6, PBK, PI4KA, PIP5K1B, PLK2, PRKCB, PRKCZ, RAPGEF4, TTK, WEE1
